Paper: PMC11656000
Gene lists read by software from the paper's tables and supplementary files (Rummagene). Names were converted to human gene symbols, whatever the organism studied; row order is not kept.

Column: 12672_2024_1691_MOESM2_ESM.xlsx-Sheet1-BAK1
Genes (51): GSDMA, GSDMB, TP53, PYCARD, CHMP2A, GSDME, NLRC4, GSDMC, CASP9, IRF1, SCAF11, CHMP3, AIM2, BAX, HMGB1, CASP3, CHMP7, IL6, CASP6, CHMP4A, IL18, ELANE, CASP8, IL1A, TP63, GZMB, PLCG1, IL1B, CHMP2B, NOD1, NOD2, TNF, CYCS, CASP1, CASP5, NLRP3, GPX4, PJVK, GZMA, NLRP2, PRKACA, NLRP7, IRF2, TIRAP, NLRP6, GSDMD, CHMP4B, CHMP6, NLRP1, CHMP4C, CASP4

Column: 12672_2024_1691_MOESM3_ESM.xlsx-Sheet1-id
Genes (157): ANXA2R, DTX1, PLXND1, CALB2, ANGPTL4, RASGRP2, LOXL3, NCKAP5L, PXDC1, KCNJ8, PTPN14, RUNX3, CHSY3, LAG3, EFHD1, RIMKLB, PRRT2, NUAK1, LAMA2, GPX3, TRAF1, LRRN2, TNFRSF19, SERPINE1, SIGLEC1, SPTBN5, SCG2, BANK1, PLEKHG2, TGFB1, SLC2A6, OXTR, CHD3, LZTS1, PTGDS, MAP3K12, EGFL7, TPM2, DLG4, UST, NFATC1, GPRASP1, PRX, SLC2A3, RAB3IL1, ROBO3, C11orf96, SHANK3, CLEC11A, EBF4, UPK3B, PPM1M, HYCC1, SFRP2, LAMP5, TMPRSS11E, CRLF1, THBS3, POU2F2, BGN, LTBP3, WNT10A, TMEM88, TRPV4, KIFC3, ZNF467, TGFB2, PTPRU, KCNE4, C5orf46, HOXC11, TNFRSF13C, SLC4A3, CD72, SEMA6C, PRRX2, TOX2, ADIPOQ, PEG10, CCL22, GPSM1, CRIP2, CHGB, CHST1, SYNGR3, IFITM10, P2RX5, NOTCH3, ADAM8, GABBR1, GRP, AIF1L, S1PR3, CAV2, FOXS1, PLCB2, BST2, C3orf18, TMEM106A, HSD17B14, NELL2, POU6F1, CSRP2, ENPEP, GPRC5B, ALDH1L2, RUSC2, SMARCD3, BTBD19, UCHL1, MID2, CLSTN3, NFATC4, ADCY4, CX3CL1, IL20RB, NLGN2, LHX6, PLCG2, TGFB3, LINGO1, NUMBL, FHL3, VAMP1, HEYL, NLRP1, EFNA5, RBP7, PLIN1, ZBTB46, MFNG, SRPX, MEGF6, FABP4, DAPK1, GAMT, ZNF532, VEGFC, ZNF618, APOBEC3D, CCM2L, ZNF385A, FSTL3, FES, RNF207, CD19, CD36, ARL4C, TCF7L1, PNMA1, FLT1, SPHK1, MAPK11, NPR2, CERCAM, MLLT11, ARHGEF17

Column: 12672_2024_1691_MOESM4_ESM.xlsx-Sheet1-id
Genes (156): MAPK11, MID2, KIFC3, NCKAP5L, ROBO3, LOXL3, RAB3IL1, TGFB2, RNF207, S1PR3, MFNG, BGN, ARHGEF17, EFNA5, TRPV4, THBS3, SERPINE1, IFITM10, EFHD1, SHANK3, PEG10, RASGRP2, NUAK1, DTX1, KCNJ8, CSRP2, ZNF467, HYCC1, SCG2, TNFRSF13C, BANK1, IL20RB, NOTCH3, SLC2A3, SRPX, LZTS1, ZBTB46, SYNGR3, PNMA1, LTBP3, C5orf46, PPM1M, PTPRU, SEMA6C, PLCG2, RIMKLB, KCNE4, ENPEP, POU6F1, VEGFC, SPTBN5, CRLF1, CALB2, WNT10A, PLIN1, PLEKHG2, ADAM8, LINGO1, CRIP2, LRRN2, FLT1, TOX2, PRRT2, CLEC11A, NLRP1, PRX, HOXC11, CCM2L, BST2, NUMBL, SLC2A6, UCHL1, ZNF618, VAMP1, UPK3B, GPRASP1, OXTR, TMEM88, CD36, NELL2, ARL4C, APOBEC3D, PLXND1, TRAF1, ADIPOQ, RUSC2, FABP4, NFATC4, GABBR1, TGFB1, CHSY3, ZNF532, EGFL7, FOXS1, ALDH1L2, HEYL, MEGF6, CAV2, PTGDS, PRRX2, PLCB2, LAMA2, NFATC1, TMPRSS11E, P2RX5, AIF1L, ADCY4, GRP, CD72, RBP7, ZNF385A, DLG4, CHD3, MLLT11, GPX3, LAMP5, NLGN2, SPHK1, C11orf96, TPM2, CHST1, TGFB3, PXDC1, BTBD19, DAPK1, FSTL3, FES, SMARCD3, CX3CL1, HSD17B14, GPSM1, ANGPTL4, FHL3, RUNX3, POU2F2, TCF7L1, CERCAM, SLC4A3, SIGLEC1, SFRP2, CD19, ANXA2R, GPRC5B, TMEM106A, CHGB, NPR2, LHX6, TNFRSF19, LAG3, C3orf18, UST, CLSTN3, GAMT, PTPN14, MAP3K12, EBF4

Column: 12672_2024_1691_MOESM5_ESM.xlsx-Sheet1-Gene
Genes (24): EGFL7, ANGPTL4, SPTBN5, LINGO1, CHGB, P2RX5, RNF207, UPK3B, HEYL, TRAF1, BANK1, GRP, CCL22, TOX2, MID2, IFITM10, SYNGR3, CALB2, IL20RB, ROBO3, TMPRSS11E, HOXC11, TMEM88, LAMP5
